Paper: PMC7858632
Gene lists read by software from the paper's tables and supplementary files (Rummagene). Names were converted to human gene symbols, whatever the organism studied; row order is not kept.

Column: 41467_2021_21049_MOESM4_ESM.xlsx-Sheet1-Unnamed_6
Caption: Table 2 were conducted. Of the 94 previously reported SLE associated variants (Supplementary Data **1**)  Supplementary Data 1
Genes (65): AP5B1, ARID5B, ATG16L2, BACH2, BANK1, BLTP3A, CD226, CD40, CLEC16A, CSNK2A2, ELF1, ETS1, FAM167A, FCGR2A, FCGR2B, GPR19, GRB2, GTF2I, GTF2IRD1, HIP1, IFIH1, IKBKE, IKZF2, IKZF3, IL10, IL12A, IRF7, IRF8, ITGAM, JAZF1, LBH, LCT, LPP, LYST, MFHAS1, MYNN, NCF2, PDHX, PHLDB1, PLD4, PRKCB, PTPN22, PTPRC, PXK, RAD51B, RASGRP1, RASGRP3, RNASEH2C, SCAMP5, SIGLEC6, SLC15A4, SPRED2, STAT4, SYNGR1, TERT, TNFAIP3, TNFRSF13B, TNFSF13B, TNFSF4, TNIP1, TPCN2, TYK2, UBE2L3, WDFY4, ZFP90

Column: 41467_2021_21049_MOESM8_ESM.xlsx-Sheet1-Unnamed_1
Caption: differences in LD between ancestries. The median number of putative causal variants in the 9**5**  Supplementary Data 5
Genes (12): CLEC16A, FCGR2A, IFIH1, IKBKE, LBH, LPP, RASGRP3, STAT4, TERT, TNFSF4, TNIP1, WDFY4

Column: 41467_2021_21049_MOESM5_ESM.xlsx-Sheet1-Unnamed_6
Caption: Meta-analyses, involving a total of 35,369 participants (see “Methods” section; Supplementary Table **2**)  Supplementary Data 2
Genes (21): ANKRD27, ARHGAP15, C1QTNF12, CABP1, CD58, CDH23, CTLA4, DSE, FCRL5, IL12RB2, MTF1, NCOA2, NR4A3, PLCL1, RABGAP1L, RERE, SLC6A16, TMEM86B, TNIP2, TRAF3, ZNF365

Column: 41467_2021_21049_MOESM7_ESM.xlsx-Sheet1-Unnamed_2
Caption: when OR >1. Association results for each dataset are available in Supplementary Data Table **4**  Supplementary Data 4
Genes (164): ACAP1, ACTRT3, ALDH16A1, ANKRD27, ARHGAP15, ARHGAP31, ARID5B, ARL11, ATG16L2, B3GALT6, BACH2, BANK1, BCL2L15, BLK, BLTP3A, CABP1, CAPSL, CCL17, CCL22, CD226, CD37, CD40, CD58, CD80, CDH23, CLEC16A, CLNK, COQ10B, COQ5, CSNK2A2, CTLA4, DDX6, DSE, DUSP22, ELF1, ERI1, ETS1, FCGR2A, FCGR2B, FCGRT, FCRL4, FCRL5, FLT3LG, GAK, GCA, GGA3, GPR19, GRB2, GSDMB, HIC2, HIP1, HMG20A, IDUA, IFIH1, IFNA2, IFNA21, IFNA5, IFNA7, IFNB1, IKBKE, IKZF1, IKZF2, IKZF3, IL10, IL12RB2, IL7R, INPP5B, IQCN, IRF3, IRF5, IRF7, IRF8, ITGAM, ITGAX, JAZF1, KIAA0040, LPP, LRRC25, LYST, MAP3K11, MAPKAPK2, MCM6, MFHAS1, MFSD6, MIF4GD, MLEC, MROH9, MTF1, NAB1, NCF1, NCF2, NCOA2, NCOA5, NEMP2, NR4A3, OLIG3, ORMDL3, PCNX3, PDGFB, PDHX, PLD4, POGLUT1, PPCDC, PPP6R1, PRDM1, PRKCB, PTPN11, PTPN22, PTPRC, PXK, RAB3GAP1, RABGAP1L, RAD51B, RASGRP1, RASGRP3, RELA, RERE, RGCC, RGS1, RNF4, RRAS, SCAMP2, SDF4, SETDB2, SH2B3, SIGLEC6, SIPA1, SIRPB1, SIRPB2, SIRPD, SIRPG, SLC15A4, SLC25A19, SPEF2, SPRED2, STAT4, TBC1D2B, TCF7, TERT, TET3, TM9SF2, TMEM86B, TNFAIP3, TNFRSF13B, TNFSF13B, TNFSF4, TNIP1, TNIP2, TPCN2, TRAF3, TRAFD1, TREH, TYK2, UBE2B, UBE2L3, ULK3, UNC119B, WBP4, WDFY4, XTBD1, YPEL5, ZFP90, ZNF365, ZPBP

Column: 41467_2021_Article_21049.nxml--Gene_context
Caption: Table 2 were conducted. Of the 94 previously reported SLE associated variants (Supplementary Data **1**)  Summary association statistics of newly identified SLE-associated variantsPC1QTNF12REREMTF1IL12RB2CD58FCRL5PRRX1, MROH9RABGAP1LRGS21, RGS1ARHGAP15NEMP2, NAB1PLCL1CTLA4LINC01980, CMC1TNIP2CLNK, MIR572IL7R, CAPSLDUSP22, IRF4DSENCOA2PRNCR1, CASC19LINC00824IFNA17NR4A3ZNF365CDH23CABP1RCBTB1, ARL11UBAC2,TRAF3LINGO1NEURL4, ACAP1JUNDLRRC25, SSBP4ANKRD27SLC6A16TMEM86BSIRPD, SIRPB1
Genes (26): ANKRD27, ARHGAP15, C1QTNF12, CABP1, CD58, CDH23, CTLA4, DSE, FCRL5, IFNA17, IL12RB2, JUND, LINGO1, MTF1, NCOA2, NR4A3, OCA2, PLCL1, RABGAP1L, RERE, SLC6A16, TMEM86B, TNIP2, TRAF3, UBAC2, ZNF365

Column: 41467_2021_21049_MOESM6_ESM.xlsx-Sheet1-Unnamed_3
Caption: are enriched in SLE-associated loci. Out of 1544 ChIP-seq datasets with a total of **3**  Supplementary Data 3
Genes (83): ATF2, BATF, BCL11A, BCL3, BCL6, BCLAF1, BHLHE40, BRD4, CCNT2, CEBPA, CEBPB, CHD2, CREBBP, CTCF, EBF1, EGR1, ELF1, EP300, ERG, ETS1, FLI1, FOS, FOXD2, FOXM1, GMEB2, HMGN1, IKZF1, IRF1, IRF3, IRF4, KLF5, MAX, MAZ, MED1, MED12, MEF2A, MEF2C, MTA3, MXI1, MYC, NELFA, NFATC1, NFATC2, NFIC, NFKB1, NFKB2, NIPBL, NOTCH1, PAX5, PBX1, PBX3, PML, POLR2A, POU2F2, RAD21, RBPJ, REL, RELA, RELB, RFX1, RUNX1, RUNX3, SAP30, SIN3A, SMAD1, SOX2, SP1, SPI1, SPIB, STAT1, STAT5A, TAF1, TBL1XR1, TBP, TBX21, TCF12, TCF4, TF, VDR, WRNIP1, YY1, ZBTB7A, ZEB1
